Paper: PMC2928224
Source: Rummagene, which extracts columns of genes from supplementary tables. Genes are given as human symbols even where the study used another organism, and not in the table's order.

Column: v1.xml-Table_2-Gene_region
Genes (7): VEGFA IL6R IL6 IFNAR2 ERCC3 RIPK2 IL12RB1
